Source: Rummagene, which extracts columns of genes from supplementary tables. Genes are given as human symbols even where the study used another organism, and not in the table's order.

Genes (20): ACSL4 CP FTH1 GCH1 GLS2 GPX4 HSPB1 IREB2 LPCAT3 NCOA4 SLC39A14 SLC3A2 SLC7A11 TF TFRC TP53 USP22 USP7 YAP1 YTHDF2
Column: ajc-28-3-133.nxml-Table_1-Regulatory_Genes

Paper: PMC10918285
